Paper: PMC11565853
Source: Rummagene, which extracts columns of genes from supplementary tables. Genes are given as human symbols even where the study used another organism, and not in the table's order.

Column: nihpp-2024.10.30.621122v1.nxml-Table_1-Antibody_Target
Genes (6): CDH1, COL2A1, GFAP, PAX7, SOX9, TUBB3
